Paper: PMC2965702 (part 1 of 3)
Gene lists read by software from the paper's tables and supplementary files (Rummagene). Names were converted to human gene symbols, whatever the organism studied; row order is not kept.

Column: 1755-8794-3-45-S2.XLS-Gene_pool-Unnamed_1
Caption: Candidate genes, responsible for the diseases (T**2**)  Additional file 2Complete 'text-mined' data set  Click here for file
Genes (72): ERBB3, CXCL10, MTPAP, PIGP, PAX4, GAD2, KCNE1, AFF3, ITPR3, INS, PHTF1, ZNF236, ART1, CRP, ADAM33, RBM17, PDCD1, FADD, SOD2, TNF, IGH, GAD1, SON, IGFBP1, SOD1, IL2RA, SF1, CYP27B1, IL1R1, VDR, CST3, TTC3, GCK, EIF2AK3, IFIH1, CLEC16A, IL6, PTPRN, SLC2A1, IGFBP5, OLIG2, PTPRC, PTPN22, IFNG, CBR1, PRRC2A, TCF7, CLDN14, CD226, KCNH7, CTLA4, IL1B, SH2B3, RUNX1, FOXP3, ICOS, NEUROD1, SELL, CCL2, LRP5, ICAM1, HLA-DRB1, GAL, SUMO4, IL12B, AIRE, SLC3A2, WFS1, ESR1, IL4R, KCNE2, TAF5L

Column: 1755-8794-3-45-S2.XLS-Gene_pool-Unnamed_3
Caption: Candidate genes, responsible for the diseases (T**2**)  Additional file 2Complete 'text-mined' data set  Click here for file
Genes (188): THBS1, NR3C1, PIK3R2, FYN, UCP2, ADAMTS9, KIF3B, OGA, PRKCI, STAT5A, EIF4E, INSRR, ROCK1, PRKCE, SOCS3, CAPN10, SLC2A2, AGTR1, SREBF1, CEACAM1, TUBA1A, UBR5, PGR, PARD6A, PIK3R1, GNB3, MAPK3, SOD2, TCF7, PTPN11, SOCS2, MTOR, LRP1, SLC30A8, PHF12, CD47, CAV1, CYP27B1, YWHAZ, CBL, PKN2, CSK, CCNE1, PRKCD, GPR119, JAZF1, RAN, GRB7, RARA, STX4, PTPN6, SELE, PON1, UBTF, RRAD, PFKFB2, HNF4A, ANK1, HLA-DQB1, BAD, RHOC, IL1RN, PTPN13, AKT2, EIF4EBP1, AKT1, FABP2, ACE, BCL2, NOTCH2, IGFBP2, KCNJ11, IGFBP7, PPP2CA, AR, NCOA3, PPP1R3A, CRK, STAT5B, PDPK1, PIK3CA, FHL2, THADA, ESR2, MAPK8IP1, STAT1, VDR, TCF7L2, DOK1, FTO, VEGFA, PPARG, KIF3A, SOCS1, NISCH, AGT, NCOR2, SOS1, APOE, NR2F1, SHC1, MAPK8, F2RL2, ADSL, RORA, HSPA1B, IDE, ICAM1, MED1, GAB1, FLOT1, THRA, HBB, GAD2, IGFBP4, IGFBP1, PDX1, NRF1, NR0B2, HMGA2, MAPK1, HHEX, KIF11, CAV3, GRB2, NCOA1, IGFBP5, ITGB1, DAXX, IGFBP6, IRS2, YWHAQ, RXRA, AGER, MAP3K5, GCK, ALMS1, CMA1, APOD, PRKCZ, IGFBP3, AP3S1, GRB10, ADD1, MAD2L1, BRCA1, NRIP1, RB1, PSMC5, SRC, YWHAB, PTPRF, ENPP1, PLCG1, IGF1, PLEKHA1, TSC1, INS, VCAM1, INSR, RAF1, PDK4, KIFAP3, NCK1, ADIPOQ, NCOA2, CDKAL1, UCP3, AQP3, IRS1, ADRB2, STAT3, NCOA6, HNF1A, MAFA, ANK3, RASA1, CAPN3, ADM, SLC2A4, YWHAE, PPARGC1A, MED24, IAPP, PON2, TNF, TSC2, SOD3

Column: 1755-8794-3-45-S2.XLS-Gene_pool-Unnamed_5
Caption: Candidate genes, responsible for the diseases (T**2**)  Additional file 2Complete 'text-mined' data set  Click here for file
Genes (100): CD2AP, BCAR1, NAP1L1, USP15, AP1S1, FXR2, MYL2, PRPF6, CTDSPL, NR3C2, ARMC1, SOD1, EXOC4, LPP, HS3ST3A1, PREX1, AR, VCAM1, RAF1, DAW1, HNRNPU, PDIA3, FAM32A, TMEM144, REN, SYNE1, TGFB1, TTC12, TNR, SLC9A9, MRFAP1L1, ACE, OLR1, ABCA10, ICAM1, MMP3, ESR1, NFKB1, RNF144B, SMAD2, NR3C1, CAMK4, AGT, DCK, XRCC4, CNTN4, TAOK3, TGFBR2, ADAMTSL3, CNTNAP5, HAP1, MTFR1, SGCZ, PRKD1, PTPRB, CDS1, CCNB1, COL8A1, TNFSF11, C7, GRB2, TNFSF9, AKT1, SLC29A3, SIN3A, GTF2F2, STAT3, UGT2A3, GPC6, SERPINE1, SAMD12, ALDOB, OPN5, GNB3, CASP3, CYP11B2, LOXL2, AP1M1, RB1, CD70, TRIM56, ZNF618, PABPC1, CCL20, MEF2C, UNC5B, AGTR1, SEC24D, YWHAG, SP1, NOS3, PRKCA, MMP7, PTPN11, ARHGAP31, TP53, ABL1, VPS37A, CDH13, BMP2

Column: 1755-8794-3-45-S2.XLS-Gene_pool-Unnamed_7
Caption: Candidate genes, responsible for the diseases (T**2**)  Additional file 2Complete 'text-mined' data set  Click here for file
Genes (169): CHM, NR0B2, ASIP, PHF6, MKRN3, MT1A, LPIN1, C3, ESD, CNTFR, BBS1, GYPA, DRD2, GPR119, MGRN1, HRH1, BBS2, ADRA2B, ISL1, COL8A2, MC4R, NPY5R, HTT, LDLR, NHLH2, MKKS, NOS3, SORBS1, PNMT, NPY, CARTPT, CYP7A1, ADRA2A, RAI1, APOA1, APOB, UCP3, GNB3, ADRB3, NDN, CPE, GPD1, GLO1, CCKBR, TH, PTPN1, GNAS, BBS7, FMR1, SPARC, VSX1, GHRH, MYO9A, AGPAT2, LIPC, ACE, MC3R, PCSK1, KEL, AGRP, ZEB1, A4GALT, MSTN, GCGR, FGF13, NCOA3, UCP1, TPP2, MCHR1, LIPE, ACACB, AGT, FTO, INS, FABP4, APOA2, ADRB1, MED12, SLC6A1, DRD1, BSCL2, PRKAB2, HSPA1B, APOE, VGF, TUB, ARL6, RETN, SCARB1, ICAM1, NR3C1, ATP1A2, GYS1, ACP1, GPC3, JAG1, HCRT, FSHR, ATRN, IRS2, AK1, CAPN10, ALMS1, FOXC2, ENPP1, HTR2A, CHRM3, GPC4, PGD, POU3F4, MT1B, TBX3, CFB, PRKCQ, SLC6A3, LPL, BATF, MAGEL2, LEPR, SNRPN, WT1, APOA4, HTR1B, CCKAR, HSD11B1, RBMX, LHB, PGR, ADA, CFD, UCP2, RUNX1T1, PPARG, PMCH, SIM1, CEBPB, OFD1, POMC, CEBPA, VDR, MC5R, IARS1, LEP, PPY, FGFR3, BBS4, ACSM3, TNF, BRS3, PPP1R3A, ORM1, SDC1, PRKAR1A, CYP19A1, GHRL, BBS5, APOC1, ABCC8, PPARA, PLIN1, THRB, LMNA, DGAT1, UBE3A, EIF2S3, PROP1, GH1, PPARGC1A, PAX6

Column: 1755-8794-3-45-S2.XLS-PIP-Unnamed_1
Caption: Candidate genes, responsible for the diseases (T**2**)  Additional file 2Complete 'text-mined' data set  Click here for file
Genes (60): NEUROD1, IL1B, EIF2AK3, ESR1, CBR1, ERBB3, PRRC2A, KCNH7, GAD1, AFF3, HGF, MECOM, CTLA4, IL12B, ICAM1, IGBP1, HLA-DPB1, CCL2, FADD, IFNGR2, EIF2AK1, CD226, IGH, ITPR3, IL2RA, IGFBP1, IL2, CXCL10, CYP27B1, KCNE1, IFNG, PIGP, PTPRN, CRP, GAD2, GCK, IL6, IL4R, INS, IL10RB, AIRE, GAL, SLC2A1, GK, CBLB, IL1R1, ADAM33, HLA-DRB1, RUNX1, KMT5B, VDR, IGFBP5, PTPRC, FOXP3, CST3, HLA-DQA1, ALCAM, KCNE2, ICOS, CIITA

Column: 1755-8794-3-45-S2.XLS-PIP-Unnamed_2
Caption: Candidate genes, responsible for the diseases (T**2**)  Additional file 2Complete 'text-mined' data set  Click here for file
Genes (839): HLA-DQB1, PRKAB1, DEDD, GAMT, TOLLIP, G6PD, KCNH2, RRM2B, NCOR1, PF4, DOK2, FERRY3, AKAP13, CCR3, EZR, CTF1, CDK2AP2, PFKL, MDM2, NAT10, IFNAR2, PPP2R2D, DAP3, SNX19, RNF11, LAG3, IL22, UBQLN4, NCOR2, CCND3, PRMT1, EDA2R, SSR3, MAP3K14, DDX18, IFNA1, NR2C1, AFF2, SYT1, ME3, ACACA, IKBKB, CXCL12, MAPK14, CD38, STAT5B, MECOM, STUB1, GRHPR, CD22, STAT1, HPRT1, BAG6, CSNK2A1, PIK3CB, CTAG1B, IL6, LIN7C, PPIA, PHB2, CD44, IRS2, NME2, ITGA5, EP300, CD14, LRRCC1, MINK1, APLP1, ZNF398, RACK1, USF1, PTPN11, IGBP1, PIAS3, TGFB1, MED1, ATP5F1C, PPP6R2, CXCR3, SAFB2, C3, ALPK1, HEXIM1, ALCAM, SREBF1, ACTR6, IL33R, GADD45G, FASLG, PIK3R3, NACA, MMP3, LSM1, CTSE, SP1, SPRY2, GABARAPL2, VPS39, IL1R2, FOXP3, SIGIRR, ARNT, PTPN1, PIGR, STAT3, CALM1, GP6, RXRA, NOC3L, RIPK1, HLA-A, PPP2CB, CD28, NEDD4, PYGL, SMAD3, PIGC, GIPC1, ESRRA, KAT6B, ZSCAN2, CHUK, IFNAR1, SRC, CBFA2T3, ACSL3, AIRE, SMARCA4, PAPPA, KIT, MYD88, SIGMAR1, PPFIBP2, HLA-DRA, AP1M1, GAPDH, TRIM59, RFX5, ERBB4, TRA, PHGDH, VCAN, GRB7, EGF, STAT6, CCL13, MAPK11, PDIA2, SLC7A8, CAV1, IL1B, SMARCE1, NECTIN2, IGFBP2, PTPN13, FOXO1, CD6, IFNG, PGM1, CD1D, TICAM2, MYH11, HSPA5, ITGB2, IL18, HNF4A, ESR1, LIF, NRG2, ERBB3, TRPC1, CFH, IGFBP7, IL9, CXCL8, IKBKE, INPP5D, TRPC3, PIK3CA, GPR151, ABI1, GRB2, SPP1, PRKRA, IKBKG, FOXP1, H2AC16, BARX2, NCOA3, TAP1, IRF2, UBAP2L, RUVBL1, DDX54, TNFRSF21, IL11, F2, BCAS2, CD79A, PTPRC, CCT6A, CD247, CASP3, POLR1C, AGTR2, ARHGEF7, IL7, H2BC21, ACKR1, IL4, LYN, CD53, SPN, MSN, IL1R1, CRY1, TRAF2, ELF2, TAF6, NR1H4, PTK6, PGM5, SPSB4, PRKAR2B, PRRT2, CCR2, FOXO4, INSR, CASP1, CTSD, CCL2, CDK2AP1, CCT7, SH3KBP1, ACER3, EIF4G3, EGFR, DMAC2L, UBA3, CCL7, FCER2, MVP, ATN1, TLE2, ANK1, LCP2, FLT3, ACACB, CXCL10, BCL6, CITED1, PTGER1, CD59, TNF, PNRC2, IL13, VDAC1, CREBBP, FAF1, PEBP1, CXCR4, CTSB, PPP6R3, PLCG2, FOXP4, SMARCA2, PYGM, MAFA, IL2RG, ZBTB16, STOM, GTF2H1, LEP, SH3GL2, RNF41, XPO1, DPP4, DDX17, YWHAH, YAP1, POLR1B, PTPN6, AR, ODF2L, CDK7, PDX1, PFKM, RIPK3, TRIM24, DAPK1, NRIP1, TMEM11, ACSL4, TF, FOS, STAT2, WWTR1, EIF3I, RBM19, GALP, DNTTIP2, PARP1, ICOS, NCK1, GTF2B, THRA, UBE2I, IRAK1, ARID4B, CTSL, ITPR1, HSP90B1, GRAP, PAK6, HSP90AA1, FCGR1A, RYBP, GCK, MOB1B, MNAT1, IRS1, IFNGR2, TRAF6, TNFRSF10C, CFLAR, TRB, RPSA, PSMA3, VTN, NOL3, HSP90AB1, ANP32A, TDG, CSNK2B, FCGR2B, MAD2L2, IFNGR1, RBM39, CDC25B, SMAD4, PFKP, JUNB, CD80, TRIP4, TNFRSF1A, KL, PRSS12, ARIH2, ITGAL, PPARGC1B, CALR, SELL, SHC1, C4A, COPS6, NGFR, CD2, PPP4C, SAA2, HLA-DPA1, ADRB2, RFX4, ZBTB17, TLE1, NR2C2, TNFRSF10A, FLYWCH1, FCGR2A, NCF1, CCNT1, NR0B2, DDX24, CTSS, PAEP, P4HA2, EIF6, CALM2, NRG1, GADD45B, REXO4, HLA-B, TNFRSF11A, PRKAR2A, BAG1, SSRP1, BAX, OCM, GFAP, WDR5B, MMP1, H2BC1, DNAJA3, IGF2, ETV6, IL2, A2M, NR2F1, CD74, HAAO, RBFOX1, IL13RA1, IFT88, IL12B, RNF4, LGALS4, STRN, POLR2J, PAX4, SAFB, ME1, PPBP, MBP, SORBS3, ASH2L, SMAD2, YWHAB, CEBPB, PPP6R1, PPP2R2C, NCOA7, PRKCZ, KRR1, ZXDC, YWHAG, CRP, CPE, NUP93, PRDM2, CRH, NCOA6, TRADD, RPL11, DNAJC3, ESR2, MKNK2, NFAT5, CXCL11, PTPRS, FGA, TNFSF10, ERBB2, MID2, SNRNP70, PAPPA2, CD24, ILF3, CD82, SEMA4D, RERE, CD8A, RARA, GPN1, IL6ST, JUND, CBFA2T2, BLNK, RC3H2, MMP8, ELP1, PEA15, JUN, MAPK3, GANAB, CD40, MMP2, CASP8AP2, IMMT, EIF2AK3, GNL3, PRPF6, THRB, SKAP1, GALR2, IFNL3, TNFRSF10B, IL10RA, HNRNPM, CSTA, AP2M1, GNL3L, PPFIA1, RUNX1, CANX, XBP1, FECH, H3-4, CUEDC2, NEUROD1, IL10, IL6R, RASSF1, LGALS1, FOXO3, GALR1, C1QBP, CRKL, GORASP2, IL1RN, NELFB, IL2RA, IGFBP6, DDX5, IL12RB1, CNTF, DPM2, ZDHHC17, MZF1, MPG, SUGP1, MAPK1, CYP1A1, POU2F1, SYTL4, MBL2, RNF14, RFXANK, AKT1, DOK1, PYGB, BDNF, FCGR3A, TRPC6, CASP10, PPP2CA, IL1RAP, PPP2R1B, PFKFB1, PA2G4, CCND1, PHLDA3, POU4F2, PPP1CC, CBFB, MMP26, MCC, IL17A, PUM3, RRM2, FES, PGLS, HIPK3, TRIM28, SOS1, PRKCA, PAX5, GCKR, CCT6B, SORBS1, TNIK, PIK3R1, FAS, PIGH, MADD, CTSH, CD1A, HRAS, TFRC, IRAK2, FGG, ICOSLG, ADAM12, FHL2, GBE1, SLC30A9, PRKCE, IDE, INS, PSMC5, NR0B1, TARBP2, SYK, CD27, ZAP70, NOL6, JAK3, NFATC2, IL18BP, NCOA2, APOB, CYCS, SPOP, LIFR, ITGAM, ENSA, FYB1, FYN, KAT2B, CCND2, CASP4, P4HB, NCOA1, H1-1, TBP, LCK, HP, COIL, PDZD2, NR2F6, UCN2, LRIF1, HLA-DQA2, LGALS9, RGS4, MTA1, H2BC13, INSL4, CD55, BRCA1, EIF3E, CCL20, NFYB, SPTBN4, CD7, KCNH6, PPP2R5A, TNFRSF1B, MID1, PRKCSH, LIN7A, PIGA, EIF4G1, SOCS5, PIGL, RIBC2, TXK, RAP1A, PSMB10, ITGA4, JAK1, PTK2B, DHX35, SPSB1, TSC2, MAN2C1, RPS6KA3, APCS, MED24, LBP, SUPT16H, SERPINE1, CSNK2A2, CALM3, NSD1, CCNH, TP53, NOP56, PDCD11, CDK5, HLA-C, FN1, IFNB1, PTP4A2, TNFRSF14, RGS3, PIK3R2, POLE, BARX1, RALBP1, CABP1, PIDD1, PELP1, CST1, RPS6KA1, COPS5, IGFALS, CST2, ICAM1, DCTN2, PPARGC1A, ANXA5, CSNK1A1, CCL1, IRF1, DDX20, IFNL2, UCN3, GRB10, PRKACA, BOP1, TRPM2, IL12A, GALR3, MMS19, EIF2S1, F10, HLA-DMA, YWHAZ, PTPRCAP, CXCL1, UNC119, RASA4, SORBS2, HLA-DPB1, AHR, PIGQ, CD58, TRPC4, HAP1, KCNE3, IGFBP3, FTSJ1, TGFA, RBFOX2, CCR1, METTL25, ATXN1, ABHD16A, PWP1, VAV1, TYK2, RASA1, CASP8, KITLG, SUMO4, SUMO1, XPO5, NCK2, BCAR1, ERCC8, IFNL1, HNRNPA1, POU4F1, PSMC6, MBD4, PPP6C, IL36R, PES1, HLA-DRB1, CD48, PAK1, CTLA4, PVR, GPI, IL38, TRRAP, RREB1, NFKB1, GTPBP4, RET, NFE2L2, PTHLH, SP3, SUV39H1, RELA, FADD, JAK2, CD86, CD69, HDAC4, GAD2, CPSF1, TCF20, SDHAF2, RBM28, ICAM3, ACTR2, TRPC5, NOL10, RBM23, GAD1, CCR10, KCNQ1, MOB4, LRP2, EPB41, BIRC2, TXNDC17, SURF6, PTPRT, NOS1, PPP2R2B, NRF1, EIF1B, PRMT2, PIAS2, CDH5, AKT2, PTGES3, IGF1R, TCF4, PTK2, PDIA4, SIRT4, CD4, ADK, PDIA3, YWHAQ, CSF2, MALT1, KPNB1, SLC3A2, AKR1C4, AREG, IL2RB, UBB, PITX1, STAT4, IL12RB2, DENND2B, PIAS1, ABCA1, FOXK2, CD79B, HLA-DRB5, NAXE, TADA3, RBBP5, LIN7B, TAF10, IL15, THBS1, IL1A, ISL1, GRAP2, CST3, STAT5A, IGF1, NR3C1, CCR5, PPP2R1A, FOXP2, OSM, GNAI1, IL3, SNTB2, LTA, CSF3, UBE3A, CD5, CXCL2, MUC1, GZMB, HMGB1, PFKFB2, HDAC5, IL17RA, IL5, PRTN3

Column: 1755-8794-3-45-S2.XLS-PIP-Unnamed_4
Caption: Candidate genes, responsible for the diseases (T**2**)  Additional file 2Complete 'text-mined' data set  Click here for file
Genes (32): IRS1, ACE, ADIPOQ, SOD2, STAT5A, GSR, IGFBP5, ENPP1, AKT2, KCNJ11, KIF11, IDE, NR3C1, HSP90AA1, ICAM1, SLC2A4, PPARGC1A, S100A9, NRF1, AGT, TCF7L2, HHEX, VCAM1, VDR, UCP2, RRAD, UCP3, GNB3, PPARG, HNF4A, SOD3, EXOSC4

Column: 1755-8794-3-45-S2.XLS-PIP-Unnamed_5
Caption: Candidate genes, responsible for the diseases (T**2**)  Additional file 2Complete 'text-mined' data set  Click here for file
Genes (1055): PIK3CB, SMAD4, TUB, RAN, CSNK2A1, KLHL41, PMM2, ATP6V1D, MECR, NRBF2, ESR1, RB1, CFAP20, XRN2, GCGR, RPL15, TAB3, NFKB2, ACE2, IL4R, PYGB, ETS2, HCFC1, TSC2, ENO3, EGF, ALDH7A1, PFKM, SOX10, MAPK8, MRPS2, PHGDH, CHEK1, IPO5, PUS7, KPNB1, WASL, TPM2, AHSA1, RAD50, AKR1A1, NDUFA9, PPIB, JAK1, H2BC1, BAG1, RNF14, C1QTNF5, FCER2, DARS1, EIF5B, RPL19, NDUFS4, AKT1S1, MAPK9, NET1, BOP1, SHC1, ACTR2, FYN, RPL8, AIMP1, MARCKSL1, JUN, RPL30, COMT, EXOSC4, XPOT, RPF1, ACACB, PDK2, MPZL1, ESYT2, PPARGC1B, VDAC1, ERBB2, COX7B, RNASEH2B, POU2F2, UCP2, IL5, DHX35, SPP1, YWHAQ, BTK, P3H1, ACTB, CTBP1, NDUFB10, BAZ1B, NUP107, NDUFC1, IL2RG, MAGEA12, CD28, IDE, MYO5A, PDCD11, MLST8, ELANE, PPID, BCL6, AKT3, MYOD1, UQCRC1, PPARG, IGFBP6, SUPT16H, HSPB8, COX8A, GNG2, CXCL8, OPN4, PTPRC, NETO2, EIF4E, CKM, CKMT2, SIK2, STAT5A, TOMM34, IKBKG, BIRC5, BRD8, PGAM2, PIK3R1, CD40, CDH13, LIAS, NOL6, NOC3L, PDE3B, CAMK2G, CDK7, SMARCA2, NDUFA2, RBM28, PCSK5, BPGM, THRB, GNG11, NDUFS5, PARN, MT-CO2, NDUFB9, CFTR, ITPA, IDH2, PRKCZ, NRAS, BMAL1, CCND3, GTPBP4, MAP3K1, MT-CO3, P4HB, GUCY1B1, PTPN2, SMARCE1, PSMC3IP, ECD, ZEB1, SIN3A, ARHGDIA, SMARCC2, ESR2, LHX4, PFKL, GNL2, COX7C, PTK2, SUB1, SREBF2, IDH3B, NDUFS7, APPL1, GYS1, PCSK6, GFPT2, DCTN2, HK2, SKIC3, IL2RB, CRKL, FKBP4, SELL, NPM1, PPARA, USP7, SLC25A6, HSPH1, TDP2, AP3S1, NMI, NDUFA8, SAP130, ZNHIT3, MRPS9, DICER1, MAFK, PIM1, EXOSC6, GNGT1, ATP6V0A4, IKBKB, LCK, TEK, DOK1, ACTA2, GNA12, PPP2R5A, FANCA, HDAC2, POU1F1, STRIP2, PTMS, SH3RF1, STAT6, CCL17, IVL, CCT6A, FGR, NDUFV1, WDR46, GRB2, CD247, MAPK15, NFE2, STAT4, POLE2, HNF4A, OGDH, NCOA1, ENO1, RBFOX2, CMA1, MYO5C, NDUFA5, GAST, GNAI2, SETDB1, MAPK1, NDUFB2, NDUFA6, SMAD3, NPAS2, RRM2B, CDC37L1, CYCS, RXRA, CRNKL1, HMGA1, PRDX1, MDM2, UPF1, IFNGR2, XRCC2, RRM2, CTLA4, RAC1, EIF2AK3, NCOR1, RBBP4, GNG4, TP53, PSMC4, MSH2, GSR, UQCRH, DNAJB5, RPS11, UBE2N, PPIF, PRTFDC1, BRMS1, MT-ND4, SMYD3, CYC1, MAF, RASSF1, CSNK2A2, JUP, PRKCD, COXFA4, UQCRQ, AHCY, CAV1, PRKAR2B, ATM, MAPK3, DNPEP, CDK9, GCG, HSPA9, PRKACA, CCNB3, LHX3, FKBP10, IGF2, YWHAZ, LDB3, MT-CO1, CHAF1A, EIF4A1, EFEMP2, MAFG, MYO5B, NUAK2, DAP3, STAT1, PCNA, ALDH18A1, ABCC9, INS, CCND1, DDX54, GADD45A, RPL37A, CD48, SMARCC1, ADAM12, NDUFAB1, GNG10, CDH5, UQCRFS1, IDH3A, PGM1, EIF1B, PRKAR2A, RPF2, ICAM1, FKBP5, TOMM70, PBX1, HNRNPU, EXOSC7, ADCY1, PRRT2, NDUFA3, PKM, RIPK2, GNAI3, PTPRF, GRB14, MMP2, NR3C1, PRKCB, MTREX, CCR5, SMAD2, UPF2, GYS2, VAMP2, S100A10, GNG8, NCOA2, IKBKE, RARA, HIF3A, EEF1A1, RPA1, CDH1, S100A8, IL4, HSPB1, INSR, TSC1, IGF1, NTRK1, PHIP, GNG3, IGF1R, COPA, ERBB4, TBP, MAP1S, UPF3B, YWHAB, FANCC, ASH2L, IMPDH1, BDKRB2, SURF6, SKIC2, TLX3, HSPA5, PDLIM5, MAP3K14, NR2C2, CD8A, SLC25A5, MT-ND4L, BAG6, LEP, BACH2, FSHR, IGFALS, STK16, PPRC1, NETO1, SDHB, APOB, TRIM28, NOS1, RPIA, SS18, RAB4A, NFE2L2, ITGAL, DNTTIP2, ARFIP1, TOP2B, SELE, SNX3, EXOSC5, VDR, NFKBIE, WDR59, PDIA4, CAMK2B, TDG, CCT2, DCTN1, POU2F1, NCOA6, FHL2, GNAS, SLC25A27, PAK2, MTCP1, SYT1, TPI1, PRKAA2, OPCML, ITGA5, CPAP, PIK3R2, VWF, MED24, IL13, DYNLL1, DNAJA4, ERCC4, HLA-B, RBFOX1, ADIPOR2, EPRS1, COX6C, OLA1, UCP1, PGM3, NDUFC2, EXOSC9, H3-4, HSP90AB1, MYBBP1A, VDAC2, NFKBIB, ACTC1, NDUFB11, PREP, AHR, NCOA3, MAS1, SNW1, RAB3C, SRSF4, RBM19, PRKCG, H2BC21, GADD45B, PRKDC, MDH2, CRK, SERPINH1, SELENBP1, TSG101, AP3M1, EXOSC2, POLE, PDGFRA, EP300, HSPA1A, RANBP6, EIF2AK2, NUCLEOLIN, RBBP7, RAD51, PRDX2, AGTR1, NDUFB7, SNX12, NPPB, IL2RA, COX6A1, POLR1B, YWHAH, GCH1, THEM4, TFAM, STAT5B, ZBTB16, HNF1A, MAT1A, EPOR, GNG5, CD2, NDUFA12, SMARCD1, PIK3CA, RDH8, SOS1, PTGES3, PDIA3, ITGA9, UBB, NDUFA11, NDUFB4, CCNT1, TSEN15, LIPT1, ACTN1, HDAC3, MSN, NDUFS1, ASGR1, PDPK1, XIAP, GSK3B, PWP1, SLC2A4, TERT, KCNJ2, ARID4B, SAR1A, NDUFS3, FBLN5, PSMD7, SKOR1, IPO7, NOS3, HRAS, VTN, SMARCB1, LSAMP, CST1, RAD9A, CEBPA, ITGAM, SUCLA2, XRCC6, SP1, MVP, DHX37, SEC16B, RXRG, SFN, IL7R, FOXO1, ERCC1, IPO8, NDUFA13, CKMT1B, EDF1, PPAN, RAB3D, TANK, TNFRSF1A, HSF1, GNG13, NDUFS8, TSLP, PYGM, TYK2, NDUFS2, AZI2, PRKAA1, GRAP2, CSF3R, JAK2, ACTN4, CALR, TRIB3, ALK, TBKBP1, ACE, PROX1, MYC, IL3, RUNX1T1, CPSF2, DLD, CBLB, GNB1, DDX5, IRF2BP1, PPP2CA, RPS15A, CALM1, UBE2I, COX6B1, ITGB2, NR2F1, ATP6V1A, SUMO3, IMPDH2, SRP54, STUB1, FER, USO1, CEBPB, POLR2B, STRN3, CDK4, EEF2, PRKCA, MAT2A, GHR, SERPINE1, AKT1, KPNA6, CCT3, KPNA2, KIT, GADD45G, HEXA, ARHGEF7, STAT3, GAPDH, BRCA1, ABCE1, ASAH1, SUMO1, MAP3K3, ACTG1, PPP5C, TRAF1, NME1, BRCA2, FBLN1, KLC2, PPIE, PGD, H2BC13, NDUFA10, RAD52, PUM2, WDR5, NDUFB8, BACH1, PDIA2, RBMX, PTPN1, LRRC8D, SMARCA4, MED14, IDH3G, CALML3, GCN1, CD4, NFYC, EXOSC1, NDUFB6, PES1, ST13, ABCF3, FBL, HSP90AA1, PSMD8, SDHD, ANKS6, RPL6, SRSF6, ROCK1, SYK, IRAK1, HOXB1, EIF4G1, S100A12, CBL, PGM5, EIF2AK1, UCP3, GPN1, DNAJA1, INMT, SNCG, RBM34, DIS3, NRF1, MT-ND3, AGPAT2, UQCR11, DAXX, MAP3K8, NDUFV2, CACTIN, IRS4, NR2F6, NOP56, XRCC5, TCL1B, UBTF, SS18L1, PNMT, IL1RN, EEF1A2, HSPA8, GNAT2, HUS1, NR3C2, MAP2K1, ARF3, NOL10, PRPF6, DNAJA2, SLC3A2, DCAF6, RALBP1, ARRB1, TTC4, ETF1, CCL22, SUMO4, HADH, ATP2A3, COPS5, ATP5F1C, SIN3B, ABCC8, ITGB7, ENO2, GET1, HAT1, VDAC3, FAR1, KPNA1, EZR, UQCRC2, GNAQ, NR2C1, PDP1, MYH8, CAMK2A, PPARD, AGTR2, ENPEP, TMEM184C, NDUFB3, PDGFRB, CBS, NEK1, MT-ND1, GET4, RPS13, ONECUT1, PSMB3, ACTL6A, TNIK, ATP2A2, SSRP1, MAPK14, IGFBP3, PDHA1, BCL2L1, GTF2IRD1, TPO, CDKN1A, KRTAP4-12, BAG4, NCOR2, LDHA, EWSR1, RIPK3, PSMD13, GNGT2, SIM1, IRS1, RAD17, FOS, KLC1, CDK6, FAHD1, DCP2, MEP1A, CTBP2, RPS3A, EXOSC3, PLCB2, VAV1, EXOSC8, CSF2, SEC16A, AGT, KNG1, CTR9, CTSG, MCC, CD44, UQCR10, LARS1, SGTA, MED1, XRCC3, GNB4, TGFBR1, KIAA1549, ATP6V0A1, GADD45GIP1, RPS3, PAPLN, PTP4A2, AMY1A, IGFBP2, DUT, MEF2A, SOX8, PDHB, POLR2A, KCNJ8, TBK1, ZBTB7B, TARS3, BMX, PRKCQ, SLC34A1, GNG12, NDRG1, GNB2, HSPA4, PPARGC1A, STAT2, GRPEL1, PRKAR1A, IMP4, RUVBL2, NLE1, STARD13, MT-ND5, AP3M2, PRG2, PTPN11, TCL1A, COX7A2L, TAB1, CAMK2D, ACOX1, EIF4G3, ARID1A, TRIM24, EIF6, GTF2B, PRCP, MPG, DDX18, COX5A, ADCY8, THBS1, TUBA1A, UTP20, WDR6, GNAZ, NUP50, NDUFB5, NDUFV3, PRDX4, PARP1, CFL1, PPP2R5E, CD58, HSPA4L, FH, ITGA4, RARS1, STIP1, RPL4, GNA11, COX5B, DDX6, COPS6, EIF3C, PTK2B, FBLN2, SAP30, IRS2, PIK3R3, UBA52, NFKB1, HSPD1, DDX17, SRPK2, LSM1, TXN, KRAS, USF2, CCT5, BCR, RAF1, TRADD, RAD54L, DXO, ETS1, TF, ACVR1, TGS1, CAPZB, CREBBP, STRIP1, SNAP23, CTSD, NFE2L3, EXOSC10, EXT2, HEATR1, SNAI2, IARS1, YWHAE, CSNK2B, EHD2, PSEN1, AURKA, GNG7, APRT, FN1, ACTG2, CDC37, CST4, PTH, AIMP2, ATP2A1, HNRNPD, SRPK3, PUM3, JAK3, EMSY, HSD11B1, NRIP1, NR1I3, FTSJ1, MAFF, APP, SUCLG1, ARF6, SLC25A4, CHUK, ITGAD, BSG, ARHGEF3, MT-ND6, TAB2, HDAC1, ERN1, NR2E1, NR1H4, GNAT1, AR, PTEN, SLC7A8, VCAM1, ZBTB20, RPP30, BPTF, EGFR, FOXO4, FGG, EPAS1, EIF2S3, SOCS3, ZBTB45, ZEB2, PAPPA2, SOCS1, FABP1, AKT2, NAT10, TGFB1I1, HDAC6, SLC25A31, ADIPOQ, ESRRG, RAD1, PML, GNA14, TTLL4, SRSF5, ADA, ITGB1, CDKN2A, PYGL, NDUFA7, PMM1, DNAJB1, GNL3, IL2, GC, SPN, NDUFS6, MT-ND2, FES, BCL2A1, HIF1A, ICAM3, NDUFA1, CHTF18, SRPK1, UQCRB, SOD3, DYNC1I2, KDR, NUAK1, GNB3, NR0B2, GNAO1, CISH, RPS10, CKB, SYT12, DNAJB4, EIF4A2, TLE1, GNAI1, RIPK1, GNL3L, PCSK7, TCP1, PSMC2, PELP1, CTNNB1, CCT6B, NDUFB1, PABPC4, PFKP, U2AF2, NCOA4, PGR, ACACA, HSD17B1, VHL, ATIC, PPP1CA, SBDS, TRAF2, NME2, PUM1, MT-CYB, PSMB2, AIP, CREB1, F2, MAP3K7, RELA, YWHAG, COX4I1, LSM8, SRC

Column: 1755-8794-3-45-S2.XLS-PIP-Unnamed_8
Caption: Candidate genes, responsible for the diseases (T**2**)  Additional file 2Complete 'text-mined' data set  Click here for file
Genes (10): COL8A1, MEF2C, NOS3, TGFBR2, CDH13, CCL20, TNFSF11, SYNE1, LPP, ADAMTSL3

Column: 1755-8794-3-45-S2.XLS-PIP-Unnamed_9
Caption: Candidate genes, responsible for the diseases (T**2**)  Additional file 2Complete 'text-mined' data set  Click here for file
Genes (126): ACTN1, TGFB1I1, COL8A2, DISC1, CALCR, ATP5MF, SMURF1, CAV1, MEF2D, AKT1, UFC1, PIK3R2, AGTR1, MMP7, TRIP6, ACVRL1, AP2B1, PXN, ATP2C1, ITGA1, ACP4, HDAC7, TRAP1, BDNF, TSSK1B, NMT1, CCNB2, ARHGEF7, CAPN1, GNAI3, ITIH1, NOTCH1, TGFB2, CCNB1, LMNA, ASCL1, TGFBR3, PAK1, SMAD6, MAPK8, TGFB3, ACTC1, MAPK7, ACLY, HSP90AA1, MEF2A, TGFBR1, ZHX2, CLU, ATRAID, ITGA2, SMAD4, MUSK, PPP2R5A, SNX6, CCR1, MMP3, ARHGEF6, ENG, VASP, NCOA2, NOSTRIN, MMP1, SP1, TGFB1, SMAD3, UBQLN4, NFKB1, HDAC5, DAXX, ZFYVE9, VGLL2, HTR1D, KCNK18, HDAC4, EMD, SRC, TNFRSF11B, ADCY5, ADAM17, ACTR1A, NFKBIA, EIF3I, SMAD2, STRAP, CD44, CIT, EFEMP2, TGFBRAP1, MAPK3, EP300, TNFRSF11A, TWIST2, BDKRB2, MEF2B, ADAM19, HTR1A, CTNNB1, USF2, SOX18, SHPRH, MAPK14, S1PR3, SMAD7, MAPK1, KLHL12, CCL2, KRTAP4-12, EIF4E, RBL2, CCR6, GATA4, EDNRB, ADIPOQ, VCL, TCF3, USF1, DAB2, NOSIP, TRAF6, VCAN, GNAI1, PIK3R1, PML, VGLL4, PDGFRB

Column: 1755-8794-3-45-S2.XLS-PIP-Unnamed_12
Caption: Candidate genes, responsible for the diseases (T**2**)  Additional file 2Complete 'text-mined' data set  Click here for file
Genes (99): ATRN, FABP2, BBS7, CPE, HTT, PHF6, HSPA1B, UBE3A, HTR2A, POU3F4, GLO1, GYPA, MPZ, CEBPB, BATF, APOA4, TPP2, ADRA2A, ADRB3, CCKBR, ARL6, AR, DHX8, HCRT, EIF4EBP1, APOE, ASIP, ADRB1, AGRP, ESD, CFD, DGAT1, COL8A2, GYS1, C3, MKKS, CHM, HTR2C, GCK, BBS5, FGF13, ADA, HRH1, BBS2, FSHR, HMGA2, CYP7A1, GGH, AK1, FGFR3, GHRHR, ADRB2, ESR1, HTR1B, APOA2, APOA1, FMR1, ATP1A2, CCKAR, LMNA, DHX34, CYP19A1, HSD11B1, RUNX1T1, MCHR1, APOD, GPD1, ACACB, BRS3, DRD1, GNB3, JAG1, CEBPA, ALMS1, CD36, HSPA1A, BSCL2, PARD3, APOB, BBS4, ACP1, GH1, CNTFR, ADRA2B, APOC1, DRD2, GPC4, GCGR, ENPP1, NR3C1, CFB, GPC3, CHRM3, AGPAT2, GHRL, GNAS, FABP4, FOXC2, ABCC8
